Paper: PMC4600715
Gene lists read by software from the paper's tables and supplementary files (Rummagene). Names were converted to human gene symbols, whatever the organism studied; row order is not kept.

Column: ncomms9399-s3.xls-Sheet1-Unnamed_0
Caption: Supplementary Data 2Deconvolution of 98 siRNA's in DDX11- and DDX11+ cells. Two independent deconvolution experiments were performed in both cell lines using 98 hits of the initial screen. For every single siRNA, the gene accession number, target sequence and % viability relative to a non-targeting control siRNA for both screens are shown. Mean viabilities were used to calculate the ratio (DDX11+ / DDX11-) and toxicity (% cell death in DDX11+ cells) for each siRNA. The genes for which at least two out of four siRNAs show ratio>2 and toxicity <50% were considered 'confirmed'
Genes (97): RELT, DYNC1I1, RNF8, KLK11, ATOH1, MTX1, ANAPC2, KLHDC3, EGR4, SLBP, SLFNL1, COL2A1, KDR, CANX, MSH6, PCDHAC1, CENPN, PPP1R3B, MRPL53, CEACAM7, CHMP7, EPS8L1, TNS4, LCN2, AMY2B, ANAPC4, PKHD1, PQBP1, ANLN, TYR, CCN5, MASP2, GART, ZNF775, UBE2D3, FUCA1, PLRG1, PHC2, CHTF8, LMTK3, SORBS3, LRP10, WFDC2, CDCA5, PGAP4, KIF21A, HMGCS2, LPXN, UPRT, JUND, CDC27, FAM120AOS, SRSF8, MPV17, KIF26A, MSRB3, SKA1, RFC1, EFNA4, MAD2L1BP, ARF1, LTA4H, FOXB1, P3H3, HAND1, MSH2, ESCO2, LRRC17, NDRG1, FRMPD1, GPC1, AKAP8L, ZNF526, NNAT, H4C1, DBP, TAPT1, ARHGAP18, GLYAT, DHRS9, RNF152, TEX30, SH3PXD2A, CDC6, TPH2, TMEM217, JAK2, PRRG2, ALG12, CAPN13, ARHGEF12, ATF7, WIPF2, UGT2B4, CDC25B, H2BC14, ENO3

Column: ncomms9399-s3.xls-Sheet2-Unnamed_1
Genes (11): ATOH1, ANAPC2, RNF8, KIF26A, FUCA1, LPXN, FAM120AOS, LMTK3, ESCO2, ENO3, KLK11

Column: ncomms9399-s3.xls-Sheet2-Unnamed_2
Genes (8): FAM120AOS, ATOH1, ANAPC2, LPXN, LMTK3, KIF26A, RNF8, KLK11

Column: ncomms9399-s3.xls-Sheet2-Unnamed_3
Genes (5): KLK11, ANAPC2, LPXN, KIF26A, RNF8

Column: ncomms9399-s3.xls-Sheet2-Unnamed_4
Genes (26): LMTK3, TYR, PQBP1, CDC6, ARF1, ENO3, TPH2, MTX1, ZNF775, RNF8, CDC27, KIF26A, ATOH1, KLK11, EGR4, ANAPC2, ANAPC4, PPP1R3B, LPXN, JUND, MSH6, ESCO2, MRPL53, FUCA1, FAM120AOS, MAD2L1BP

Column: ncomms9399-s3.xls-Sheet2-Unnamed_5
Genes (19): ANAPC2, MAD2L1BP, KLK11, EGR4, LMTK3, FAM120AOS, ANAPC4, MSH6, TPH2, KIF26A, ZNF775, MRPL53, ATOH1, ESCO2, CDC27, LPXN, CDC6, RNF8, TYR

Column: ncomms9399-s3.xls-Sheet2-Unnamed_6
Genes (15): EGR4, MSH6, KIF26A, MRPL53, ANAPC4, ANAPC2, LPXN, RNF8, MAD2L1BP, ZNF775, TPH2, CDC6, ESCO2, CDC27, KLK11

Column: ncomms9399-s3.xls-Sheet2-Unnamed_7
Genes (56): LPXN, PHC2, LCN2, TPH2, ZNF775, ANAPC2, KIF21A, SRSF8, EFNA4, CDC25B, SKA1, TYR, P3H3, RNF8, MRPL53, PPP1R3B, CDC27, ANAPC4, FUCA1, UPRT, HMGCS2, RNF152, RELT, JUND, MAD2L1BP, CENPN, FRMPD1, MSH6, SH3PXD2A, PGAP4, EPS8L1, TNS4, KLK11, MASP2, EGR4, PCDHAC1, SLBP, ESCO2, ARF1, PRRG2, ARHGEF12, ANLN, ATOH1, KIF26A, PQBP1, ENO3, MPV17, MTX1, SLFNL1, H2BC14, LMTK3, FAM120AOS, AWAT2, CDC6, KLHDC3, MSRB3

Column: ncomms9399-s3.xls-Sheet2-Unnamed_8
Genes (34): RNF152, KIF26A, MPV17, MSH6, PHC2, UPRT, LMTK3, ATOH1, ANAPC4, SLBP, KLK11, ESCO2, CDC25B, PCDHAC1, FAM120AOS, SLFNL1, MSRB3, EFNA4, CDC27, TYR, P3H3, EGR4, ZNF775, LPXN, TNS4, MRPL53, TPH2, ANAPC2, LCN2, CENPN, PQBP1, MAD2L1BP, CDC6, RNF8

Column: ncomms9399-s3.xls-Sheet2-Unnamed_9
Genes (24): CDC27, RNF8, MAD2L1BP, PHC2, CDC6, MRPL53, KIF26A, LPXN, ANAPC2, SLFNL1, PCDHAC1, KLK11, RNF152, ESCO2, TNS4, UPRT, TPH2, LCN2, ANAPC4, ZNF775, PQBP1, MSH6, MSRB3, EGR4
